Paper: PMC8526536
Gene lists read by software from the paper's tables and supplementary files (Rummagene). Names were converted to human gene symbols, whatever the organism studied; row order is not kept.

Column: fbioe-09-741051.nxml--Gene_Symbol
Caption: software to perform hub gene analysis. The hub gene analysis results are shown in **Table 2**  The enriched hub genes in KEGG pathwayAKT1CDH1CCND1CTGFTGFB1ACTBBMP4YAP1BMP2WNT10A
Genes (12): MYC, CDH1, IGFBP1, CAT, PCK2, YAP1, ACTB, AKT1, IRS1, FBN1, PRKAA2, MAPK11

Column: fbioe-09-741051.nxml--KEGG_signaling_pathways
Caption: software to perform hub gene analysis. The hub gene analysis results are shown in **Table 2**  The enriched hub genes in KEGG pathwayAKT1CDH1CCND1CTGFTGFB1ACTBBMP4YAP1BMP2WNT10A
Genes (9): CDKN2D, SGK1, IRS1, CDKN1A, CCND1, MAPK11, CDKN1B, TGFB1, CAT

Column: fbioe-09-741051.nxml--FoxO
Caption: software to perform hub gene analysis. The hub gene analysis results are shown in **Table 2**  The enriched hub genes in KEGG pathwayAKT1CDH1CCND1CTGFTGFB1ACTBBMP4YAP1BMP2WNT10A
Genes (10): IRS1, ELAVL1, CCNA2, PRKAA2, PCK2, AKT1, GYS1, CCND1, SREBF1, LEPR

Column: fbioe-09-741051.nxml--AMPK
Caption: software to perform hub gene analysis. The hub gene analysis results are shown in **Table 2**  The enriched hub genes in KEGG pathwayAKT1CDH1CCND1CTGFTGFB1ACTBBMP4YAP1BMP2WNT10A
Genes (10): CCND1, YAP1, CCN2, WNT10A, TGFB1, BMP2, CDH1, ACTB, AKT1, BMP4
